Paper: PMC13626364
Gene lists read by software from the paper's tables and supplementary files (Rummagene). Names were converted to human gene symbols, whatever the organism studied; row order is not kept.

Column: pone.0357485.s011.pdf-0-NGF
Genes (19): CSF2 EGF FGF2 HGF IFNB1 IFNG IL10 IL13 IL15 IL17A IL17F IL18 IL1A IL1B IL2 IL22 IL31 IL5 IL6

Column: pone.0357485.s011.pdf-0-NGF_1
Genes (23): CSF2 CXCL1 CXCL5 EGF FGF2 HGF IFNA2 IFNB1 IFNG IL10 IL12B IL13 IL15 IL17A IL17F IL18 IL1A IL1B IL2 IL22 IL31 IL5 IL6

Column: pone.0357485.s011.pdf-0-Unnamed_0
Genes (8): EGF IL10 IL13 IL17A IL18 IL2 IL5 IL6
